Paper: PMC11301082
Source: Rummagene, which extracts columns of genes from supplementary tables. Genes are given as human symbols even where the study used another organism, and not in the table's order.

Column: mmc1.pdf-0-Unnamed_14
Genes (6): C5 C6 C3 C2 C4A C7

Column: mmc4.xlsx-S3_C1-C7_marker_genes-Table_S3_Cluster_C1-C7_marker_genes_related_to_Figure_6
Genes (50): IGF1 SMCO4 AFF1 DHCR24 TRHDE MCMBP ANXA11 GLB1L2 RPS6KA1 TRIP6 FKBP5 SPOCK3 CRIP1 STAC ST3GAL6 IQCE APOLD1 SLC29A2 MERTK PSAT1 CPED1 PPFIA1 ENTPD2 ADM ANKRD28 DKK2 RHD TMEM33 INPP1 CHAF1B ACOT7 CH25H CPT2 PAK1 TSC22D3 C1QB PLXNA1 OLAH MR1 CCDC85C SRSF7 N4BP2L1 PHLDA2 BMP2 DPP4 CALHM2 ALDH8A1 DAB2 EDNRB VSTM4

Column: mmc4.xlsx-S3_C1-C7_marker_genes-Unnamed_1
Genes (50): MPZL2 NPDC1 RBPMS ENPP2 DPYSL2 ID1 ARHGAP32 CYB5R3 FAM124B ELN FHL1 ICAM3 OLFML2A SPINT2 HOXA7 C2 CALCRL GALNT12 NYNRIN LAPTM4B HOXB6 PARVB MLF1 FADS2 DOCK1 TRIM16 SLITRK5 PEPD ALDH1A1 PTP4A3 PPP1R13L CARMIL1 MAP7 LOXL1 F2RL1 ADGRG1 RBFOX2 MEIS1 TCEAL9 SH3BP4 PPID DPYSL3 PACS2 PRKCZ ALDH2 PHGDH VWF ATP13A2 DAPK1 ARHGAP22

Column: mmc4.xlsx-S3_C1-C7_marker_genes-Unnamed_2
Genes (51): LGALSL TMEM45A DCSTAMP PHYHIP LAIR2 FMOD CRISP3 LPCAT3 ABO CLCN4 SELP MECOM IL7 BACE2 CCL8 CXCL12 SPX HTR1F DKK1 ADAM19 PLCB4 MALL ACR HTR3A OXT MPPED2 TNFSF11 FHL2 DYNC1I1 MAOB GRINA MME P3H2 CLIC2 CAMP UBA52 MYCT1 MAPK10 TFPI2 MBOAT2 LRRC32 FXYD6 DNAJA4 NNAT C3 GH1 TRHDE MPIG6B PTGES IL2RA LAPTM5

Column: mmc4.xlsx-S3_C1-C7_marker_genes-Unnamed_3
Genes (50): LTF GPA33 NCAM2 HNMT NME8 UNC5C TLR4 RARB CTNNAL1 PALLD VLDLR MCF2 CA3 CNKSR2 FGD6 HDAC9 CACNA2D3 SCPEP1 CUL5 RAG1 CSRP2 TLX2 CEACAM1 SORCS3 CEACAM6 ARG1 CCL23 SNX13 RNF32 CEACAM8 LRP1B RECK SLC8A1 ZFP37 CSGALNACT1 C4A RCBTB1 OLR1 NEDD9 STX8 SCRN1 TMEM156 JAKMIP2 LPAR6 COL4A3 RLN1 SLC38A1 FAM131B NXT2 KRTAP5-8

Column: mmc4.xlsx-S3_C1-C7_marker_genes-Unnamed_4
Genes (51): DNALI1 CACNG4 KDM7A C5 LEF1 ALPL RBMS3 RPL9 SNED1 TJP3 PGGHG CBX7 GRM2 GPT KRT1 PPP4R4 CCR9 THUMPD1 RIOK3 NCR3 MMP16 MKNK2 CAMK2N1 KLRB1 GP9 SLC22A17 OSBP2 FOXC1 IL21R IL7R PCDH9 NXPH4 PRSS8 FGF9 VENTX RORA TPH1 PATJ ECEL1 BCL11B CRTC3 PEX1 ABCC3 ANGEL2 ADRB1 C9orf78 RAMP3 PRR16 CHST7 PCSK1N ETNK2

Column: mmc4.xlsx-S3_C1-C7_marker_genes-Unnamed_5
Genes (50): PGF ACSL6 ST18 SOX15 C6 OTUD7B RGS13 PRG2 ZNF571 FXR1 PICALM GMEB2 EDIL3 SNCAIP KPNA4 ARID4A WTAP FOLH1 NAA16 IKZF2 BPGM MAP4K3 STAM NBEA TNIK TOX FCGR3B LGSN DLC1 MSLN TFPI SLC27A6 TWSG1 IGLL1 TRIM24 CAPRIN2 SMAD1 EPN3 ZNF770 TSPAN7 EPX C5orf15 CDH2 ZNF468 MYH11 SLCO5A1 AKR1C3 CLEC5A ING3 IL5RA

Column: mmc4.xlsx-S3_C1-C7_marker_genes-Unnamed_6
Genes (51): MOGS EMILIN1 ASS1 NTRK3 FGFR1 EPX PLIN3 SLC1A4 P4HB MLEC STAR KCNE5 SLC75A1 DHRS7 TPSB2 XYLT2 LTK CALML4 LAMP1 ESYT1 AVEN AFF2 SDF2L1 PPARG HGF PPIB ITPKA SLC39A7 ATP11A EXT2 PDE3B C7 SLC24A3 DDOST PYGB PDIA6 DLL3 FNDC3B NRBP1 GANAB MYDGF GRTP1 KDELR2 CALU CALR METRN GPR85 PTGER1 PRRC1 NDUFB11 EVA1B

Column: mmc5.xlsx-S4_Cell_type_Marker_Genes-Table_S4_Cell_type_marker_genes_related_to_Figure_6
Genes (64): CD22 BANK1 HLA-DQA1 SMIM14 PARP15 TBC1D9 CD83 CD52 IRF4 SWAP70 PAX5 COBLL1 CD79A QRSL1 PALM2AKAP2 TTN HLA-DRA CCDC186 NIBAN3 ZFP36L1 MS4A1 RGS2 RAB30 BIRC3 CD69 GAPT EZR STX7 IKZF3 GZMB IRF8 P2RX5 RALGPS2 LTB SP140 CD79B BLNK CD74 PRKCB FCRLA CXXC5 UGCG JCHAIN STRBP CHD7 TCL1A FCRL3 CCDC50 GPR183 TCF4 AFF3 TLR10 BCL11A PPM1K STAP1 BLK FCRL1 CD37 SPIB HLA-DMB HLA-DQB1 CD24 FCMR SEL1L3

Column: mmc5.xlsx-S4_Cell_type_Marker_Genes-Unnamed_1
Genes (56): TRIB2 GIMAP7 ETS1 IL7R CD3D INPP4B PTPRCAP RPS27 CAMK4 SLFN5 LBH TXNIP ABLIM1 TRAT1 BCL2 ADD3 TCF7 LCK RBL2 RCAN3 TBC1D4 CD52 TC2N LTB GIMAP4 GIMAP1 CD48 ATM EVL BCL11B RESF1 RIPOR2 HLA-E RPLP2 CYLD CD3E TLE5 PIK3IP1 IL32 SYNE2 DGKA IFITM1 LIME1 SPOCK2 CD2 IL6ST OXNAD1 MAL PAG1 NOSIP BIRC3 LEF1 GIMAP5 FYB1 CCR7 CD3G

Column: mmc5.xlsx-S4_Cell_type_Marker_Genes-Unnamed_2
Genes (58): GZMK PMAIP1 PDE4D PYHIN1 DDX3Y GZMA CMC1 ZNF331 MYBL1 PIK3R1 KLRB1 CCL5 IFITM1 CDC42SE2 SPOCK2 IFIT2 HAUS3 TC2N SYNE2 CALM1 CD3D CD3E RGS1 RUNX3 CD48 GNLY RNF213 CD8A ARL4C CD3G RORA SH2D1A YPEL5 EML4 DUSP2 CD2 KLRK1 LYAR RNF125 DDX24 CLK1 SAMD3 ETS1 PARP8 SBDS TNFAIP3 IL7R CD69 SYNE1 MAN1A2 IL32 STK17A IKZF3 BTG1 ARAP2 SLC38A1 OPTN TSPYL2

Column: mmc5.xlsx-S4_Cell_type_Marker_Genes-Unnamed_3
Genes (100): ALAD H4C3 GYPB HBG1 MBOAT2 TOP2A CKS2 TAL1 TUBB ASPM CA2 PRDX2 HBA1 MINPP1 EPCAM APOOL RANBP1 MIMS2 TFRC GYPA DHFR TFDP1 OAT ANK1 PCLAF HMGB1 BLVRB DNAJC9 SMC4 FECH H2AC14 MKI67 GLRX5 SNCA SLC4A1 HEMGN XK RHAG HMGB2 HMMR DLGAP5 PDZD8 STRADB AKR1C3 YBX1 CDC42BPA ADD2 TMEM14B CCNA2 METAP2 SPTA1 HSPD1 CCT6A TPX2 TRAK2 SMIM1 HBD CENPU CD36 SLIRP HBS1L PAICS HMGN5 HSP90AA1 APOC1 ABCB10 PRKAR2B AHSP HSPE1 UBAC1 HBB MYH10 REXO2 TPM1 CA1 CENPF NFIA UROD ALAS2 ATP5IF1 PRC1 NUSAP1 H1-5 H1-3 TLCD4 TMEM14C RIF1 HBG2 SLC25A37 HBA2 EIF1AY HMBS HBE1 H1-0 GYPC HBM MPC2 CENPE SLC40A1 FBXO7

Column: mmc5.xlsx-S4_Cell_type_Marker_Genes-Unnamed_4
Genes (21): SRGN ELANE PRTN3 CLEC11A MPO MS4A3 CST7 TENT5A CTSG RNASE2 AREG SERPINB1 MGST1 CALR CAT RNASE3 NUCB2 FABP5 NT5C2 AZU1 EREG

Column: mmc5.xlsx-S4_Cell_type_Marker_Genes-Unnamed_5
Genes (42): JUN MED12L PCDH9 PBX1 RPS23 TSC22D3 CRHBP CYTL1 PHLDB2 H1-3 NPM1 HSP90AB1 ST8SIA6 ADGRG6 RPL31 AREG APOOL MSI2 RPL35A FOS EGR1 H3-3B MYCT1 CAVIN1 H1-2 EREG FOSB SPINK2 MEIS1 NPR3 BEX1 PRKG2 RPL7 TFPI BEX2 IQGAP2 TSC22D1 NRIP1 HLF CDK6 FUT1 MMRN1

Column: mmc5.xlsx-S4_Cell_type_Marker_Genes-Unnamed_6
Genes (25): MPEG1 SAT1 LGALS1 VCAN LYZ S100A10 CD68 MNDA FGL2 S100A9 CTSS CEBPD TYROBP TNFAIP2 CSTA CTSB FCER1G IFI30 LYST PSAP CST3 CLEC12A NCF2 S100A8 MS4A6A

Column: mmc5.xlsx-S4_Cell_type_Marker_Genes-Unnamed_7
Genes (38): IGLL1 PRAME NPR3 DEPTOR GALNT1 C1QTNF4 MYB RAPGEF6 KDM5B THSD7A MAN1A1 MDK RHEX TRH CD34 CLEC11A TM7SF3 PRTN3 CD38 CLEC5A MYC PRSS57 CAV1 ELANE HPGDS UBASH3B KIT CCND1 PALM2AKAP2 CDK6 SOX4 SORL1 RUNX1T1 EGFL7 MPO STT3B ARMH1 POU4F1

Column: mmc5.xlsx-S4_Cell_type_Marker_Genes-Unnamed_8
Genes (126): GPCPD1 LMNA PSAP VIM CITED2 GRN VMP1 JUN PCOLCE2 PLAC8 SRGN IRF2BP2 FCER1G FCN1 ANKRD28 ATG3 TENT5A MCTP1 APLP2 HSPA5 MRPL33 MS4A7 BST1 MGST1 ELANE RECK CTSG LYZ CLU NAMPT CTSD F13A1 SAT1 CD68 CYBB CLEC11A EMILIN2 ELF1 CFD DDIT3 AGTPBP1 SCPEP1 RNASE2 MCL1 FBXL5 LYST BCL2A1 ADA2 PPP1R15A GM2A S100A9 LST1 PLAUR CXCL8 MSRB3 LGALS1 VCAN AIF1 CDC42EP3 TYROBP AZU1 HIF1A DEFB1 FTH1 CD63 MID1IP1 IRS2 KLF4 CXCR4 ZFP36 TFEC SERPINB1 NCF2 LAMP2 NFKBIA SMIM3 SERPINB10 SERPINB2 FNDC3B S100A8 CSTA TP53INP2 NDUFB9 PLIN2 ANXA2 TMEM170B KLF10 TSPO LGALS3 BTG1 NFKBIZ ARL4A RIPK2 LCP1 NFIL3 CR1 MNDA VAPA HOXA9 CAT ANXA1 DUSP1 DMXL2 PLD3 CPD ZFAND5 ATP8B4 PLEK CES1 RFLNB SLC44A1 ZFR METTL9 FUT4 TMEM107 TNFSF13B BCL6 MARCKS UBC CD302 RETN DUSP6 EMB FTL SESN3 TKT

Column: mmc5.xlsx-S4_Cell_type_Marker_Genes-Unnamed_9
Genes (55): LMNA LY86 MARCHF1 S100B MS4A7 CFP IFI30 SAMHD1 MS4A6A HLA-DQA1 RAB11FIP1 HLA-DMB HLA-DPA1 CD74 IGSF6 HLA-DPB1 FCER1A TYROBP HLA-DQB1 IL13RA1 LGALS1 OGFRL1 RAB31 CPVL CTSH MRC1 ITGAX FGL2 CRIP1 CLEC4A JAML GRN KCTD12 ARPC1B DDIT4 FCER1G AHR COTL1 CST3 LST1 DBI LGALS2 GPX1 PKIB HLA-DRA CD36 HLA-DMA CTSS PAK1 P2RY13 GABARAP HLA-DRB5 CD86 RNASE6 HLA-DRB1

Column: mmc5.xlsx-S4_Cell_type_Marker_Genes-Unnamed_10
Genes (102): CNST ANGPT1 MGLL PDLIM5 SMIM1 ZFP36L1 ZMYND8 DNM1L MMRN1 LEPR LTBP1 STOM NFE2 STON2 PRKACB ARHGAP6 PSTPIP2 PDLIM1 DIAPH1 FERMT3 SLC40A1 FADS2 CALD1 LRRFIP2 CYP7B1 ENAH UACA GNAQ GATA1 STAM CXCL3 XK PDZD8 TFDP2 MYLK TPM1 ABCC4 SOS1 DAAM1 RGS18 ATP2C1 HBG1 ARMC8 PPBP LIMS1 ITGB3 HBD GUCY1B1 CNRIP1 FCER1A SEPTIN11 LEPROT AKAP19 DPPA4 SOD2 PRKAR2B CD84 PLEK TAGLN2 MED12L UROD MPL CEP70 PF4 NAA38 GP1BB BEX3 MEF2C ACTN1 MPIG6B TUBB1 CAVIN1 RAP1B GP9 CMAS HBG2 ENDOD1 IL1B KIFAP3 LAPTM4B TP53INP1 VCL ITGA2B PIK3CB CXCL2 ILK TPM4 EIF4G3 GATA2 TLN1 KIF2A HERC2 DIPK2A HEMGN MAX F2R RUFY1 RAB27B TFPI CAVIN2 NET1 FADS1

Column: mmc5.xlsx-S4_Cell_type_Marker_Genes-Unnamed_11
Genes (19): CD99 H1-0 ITM2C CD36 HLA-DRB1 ANGPT1 HOXA9 SPINK2 GAPDH HCST SELENOP FLT3 HLA-DPA1 TAGLN2 GPX1 GUCY1A1 HLA-DRB5 DUSP6 CD74

Column: mmc5.xlsx-S4_Cell_type_Marker_Genes-Unnamed_12
Genes (6): SOX4 APOOL SERPINB1 ANGPT1 CPA3 SPINK2

Column: mmc5.xlsx-S4_Cell_type_Marker_Genes-Unnamed_13
Genes (52): CEP70 BAALC MACF1 TPM4 IL2RA XIRP2 ADA GBP4 MLLT3 RUFY1 LPAR6 BEX3 IL1B SPN CD82 ENAH INPP4B BCAT1 NPR3 GUCY1A1 MSI2 BCL11A ITM2A PRKACB MEF2C ADGRG1 ANGPT1 STON2 PRSS57 SOCS2 PARP1 SMIM24 SEPTIN11 MACROH2A1 CD34 MAN1A1 DPPA4 RGS18 TFDP2 MECOM NRIP1 JCHAIN PRDX1 SEPTIN6 ETS2 CD200 HOPX ACTG1 PDLIM1 TM4SF1 SMAD1 SSBP2

Column: mmc5.xlsx-S4_Cell_type_Marker_Genes-Unnamed_14
Genes (146): ZFP36L1 ITGAX CASP1 ANXA5 GCA S100A4 FCGR2A MS4A10 COTL1 FBXL5 IFI30 CEBPB POU2F2 CARD16 TSPO FKBP5 MAFB DMXL2 CEBPD SERPINA1 SAP30 SLC11A1 LILRB3 APOBEC3A MXD1 AP1S2 LRP1 CYP1B1 CTSH MARCHF1 TYROBP KCTD12 LGALS3 FCER1G FCGR3A PLXDC2 CXCL8 ZEB2 PTAFR LYST ARRB2 CD302 SCIMP EVI2B CSTA OGFRL1 S100A12 PLBD1 LRRK2 SAMSN1 EMILIN2 LST1 S100A9 NCF2 PLAUR TNFAIP2 GLIPR2 IRAK3 FCN1 HIF1A AIF1 CD68 FTL CD300E TLR2 BCL2A1 NAIP PTPRE FOS SMAP2 C5AR1 EFHD2 SAT1 PECAM1 PSAP MNDA GRN CST3 TKT RGS2 SDCBP FPR1 CTSB CD14 FGL2 CLEC12A S100A10 VSIR MYO1F MS4A6A LYZ MEGF9 ITGB2 TYMP TLR4 CD55 S100A11 VASP C1orf162 ARPC5 LTA4H THBS1 PLIN2 MPEG1 DUSP1 APLP2 RASSF4 CPVL TNFSF10 NAMPT DUSP6 TNFRSF1B NFKBIA MS4A7 S100A8 CD36 CLEC7A SLC2A3 LAPTM5 AHNAK CPPED1 RAB31 CD163 FGR CYBB CD93 LYN LILRB2 HCK S100A6 IGSF6 JAML FTH1 IL17RA CTSS LILRB1 P2RY13 IFNGR1 TNFSF13B IQGAP1 ASAH1 VCAN G0S2 NPC2 ANXA2 CD86

Column: mmc5.xlsx-S4_Cell_type_Marker_Genes-Unnamed_15
Genes (103): KLRD1 MLLT6 TARP HLA-B FGFBP2 RBL2 ADGRG1 MAN1A2 HLA-E EFHD2 GNLY HOPX SLAMF7 KLRK1 JAK1 GZMB PIP4K2A ITGAL CDC42SE1 PRKCH PTPRC RORA CMC1 SPON2 TBX21 TGFBR3 ID2 XCL2 CD48 SAMD9 SKAP1 PARP8 CTSW UTRN KLRB1 B2M PTPRCAP IFITM2 PRF1 IL2RG IL32 KLRC1 CD2 SH2D1A ETS1 HLA-A SYNE1 FCGR3A CD160 LBH GBP5 ARL4C TIGIT KLRF1 S1PR5 CX3CR1 IFITM1 GIMAP7 DUSP2 RESF1 IKZF3 APOL6 ARAP2 NKG7 PPP2R5C HLA-C GZMH CD3E CD8A IL2RB RUNX3 CD3G PTPN4 XCL1 CCL5 ATM RAB29 STK17A CD96 CD247 FYN CEP78 SYNE2 MBP TXNIP LITAF PYHIN1 SLFN5 CALM1 CST7 GNG2 OPTN APOBEC3G CD3D KLRG1 SAMD3 HLA-F GIMAP4 GZMA MYBL1 GZMK RNF213 C1orf21

Column: mmc5.xlsx-S4_Cell_type_Marker_Genes-Unnamed_16
Genes (177): FKBP11 DUSP5 NFKBIA SPCS1 FKBP2 CREB3L2 DST UBE2J1 ANKRD28 TRAM1 FNDC3A CALU HSPA5 IRF4 CD38 SELENOM RCN1 LMO4 HIPK2 PRDM1 SRPRA HERPUD1 SELENOK MYDGF RRBP1 CD59 IFNAR1 SEC14L1 ZBTB38 RPN2 COBLL1 CKAP4 XBP1 HYOU1 LMAN2 SAR1B FUT8 RALGPS2 LARP1B TMEM156 DERL3 COMMD3 SPATS2 CLIC4 RAB30 CPEB4 FCRL5 BIRC3 OTUD1 JUN PIM2 PHPT1 AKAP19 CADM1 LY96 UQCRQ B2M PDIA4 ZBTB20 ARID5B UFM1 SVIP TNFRSF17 USO1 PPIB BMI1 DNAJC3 CDV3 EAF2 TMED9 MZB1 CNPY2 CASP10 TNFRSF13B MANEA PTP4A3 TMT1A SEC24A CFLAR SELENOS SSR3 MTDH UBC GADD45B RHOB NUCB2 FNDC3B UAP1 SEC62 JCHAIN CSGALNACT1 DNAJB9 RPS27L TENT5C CADPS2 SRPRB TMED2 REEP5 PLPP5 TPD52 DNAJC1 FAM3C LMAN1 GPR160 SEC11C ERLEC1 NEB SLAMF7 TXNDC5 KCNA3 PALM2AKAP2 PELI1 PDK1 ATOSA ST6GAL1 TXNDC11 CCPG1 NCOA3 IGF1 BTG2 TMEM59 TMEM258 DENND5B TMEM107 IGLL5 PECAM1 ITM2C TIFA POU2AF1 SEL1L3 ELL2 SUB1 FBXW7 SIL1 SEC61B DNAJB11 HSP90B1 ATF4 TP53INP1 GOLGB1 SEL1L EIF2AK3 YPEL5 RASSF6 SEC61A1 GLCCI1 MANF CRELD2 CPNE5 RABAC1 IL6ST MBNL2 CLPTM1L SPCS2 SDC1 HSPA13 SDF2L1 GOLGA4 MIA3 PARM1 TRIB1 RAPGEF2 ERGIC2 MAN2A1 PDE4B SELENOT SPCS3 HDLBP TXNDC15 TMBIM6 SSR4 SERP1 BHLHE41 TRAM2 LAX1 PDIA6 PRDX4

Column: mmc5.xlsx-S4_Cell_type_Marker_Genes-Unnamed_17
Genes (29): NASP PCLAF TPX2 TUBA1B HMGB2 CENPF CKS1B STMN1 MKI67 SPINK2 H4C3 CENPU TOP2A H2AZ1 HMGN2 TUBB HMGB1 NUSAP1 ASPM H1-5 DHFR SMC4 TMPO DUT NUCKS1 MCM4 PCNA IGLL1 DNTT

Column: mmc5.xlsx-S4_Cell_type_Marker_Genes-Unnamed_18
Genes (53): TOP2A APLP2 DEK NUSAP1 DHFR MRPL33 RNASE3 ASPM ATAD2 TUBA1B AREG ANXA2 MPO CSTA PRC1 S100A8 ANP32E MS4A3 CLSPN IRS2 CENPE LMNB1 H2AZ1 H1-5 SERPINB10 VCAN S100A9 PCLAF MXD1 LYST HMGB2 MNDA ANXA5 MKI67 CENPU TUBB CTSG SLC44A1 LGALS1 MIS18BP1 KIF11 ANXA1 HMGN2 RETN RNASE2 HMGB1 SRGN THBS1 H4C3 CENPF LYZ MS4A6A STMN1

Column: mmc5.xlsx-S4_Cell_type_Marker_Genes-Unnamed_19
Genes (101): NASP RAD21 RAD51AP1 ESCO2 USP1 HMMR ANP32E TOP2A ACTB TUBB MKI67 SMC4 SGO2 CD3D CCDC167 CLSPN CCL5 CALM1 ATAD2 CRIP1 CBX3 SYNE2 TMSB4X H1-3 H2AZ2 HMGB2 H1-4 RRM1 CCNA2 GBP2 GZMA GMNN COX6C NUSAP1 H2AC17 HNRNPA2B1 HMGB1 GZMB SH2D1A EZH2 ITGB1 DEK H2AZ1 IKZF3 C12orf75 PCNA ETS1 BUB3 SMC2 NCAPG DUT CDK1 H4C3 MYL6 CD3G SYNE1 PCLAF H1-2 CENPF KIF20B STMN1 CEP55 EZR DLGAP5 SLFN5 IL32 LMNB1 ARL4C TMSB10 ASPM RRM2 GNLY TUBA1B ARL6IP1 PTPRC KIF11 CENPN CD52 SNRPG H2AC11 DNAJC9 FANCI PFN1 DHFR TMPO H2AC14 RPA3 FAM111B H1-5 HELLS GBP1 CENPE BIRC5 FBXO5 PTTG1 TPX2 HMGN2 KNL1 IFI16 CD2 ACTR3
